Source: Rummagene, which extracts columns of genes from supplementary tables. Genes are given as human symbols even where the study used another organism, and not in the table's order.

Genes (547): A4GALT, ABCA10, ABCA6, ABCA9, ABCC9, ABLIM1, ABLIM3, ABRA, ACO2, ACOT11, ACTA1, ACTC1, ACTN2, ACYP2, ADAM23, ADAMTS7, ADAMTSL3, ADAMTSL5, ADCY4, ADCY5, ADCY6, ADGRD1, ADGRF5, ADHFE1, ADPRHL1, ADRB1, ADSS1, AFAP1L1, AK1, ALPK2, ALPK3, ANKDD1A, ANKRD1, ANKRD2, ANKRD9, ANO5, APOBEC2, APOLD1, AQP7, ARHGAP31, ART3, ASB10, ASB11, ASB15, ASB18, ASB2, ASIP, ATOH8, ATP1A2, ATP2A2, ATPAF1, B3GALT2, BCO2, BMP10, BTNL9, BZW2, C10orf71, C14orf180, C19orf47, C1QTNF1, C6, C7, CACNA1C, CACNB2, CALHM5, CAMK2B, CAMK2D, CAP2, CASQ2, CCDC8, CCDC80, CCDC9B, CCM2L, CCN5, CD300LG, CDH13, CDH19, CDH2, CDIN1, CDK18, CFL2, CHADL, CHRM2, CHRNE, CHST3, CKM, CKMT2, CLEC3B, CLIC4, CLIC5, CMKLR1, CMTM5, CMYA5, COLQ, COQ10A, COQ8A, CORIN, CORO6, COX4I2, COX5B, COX6A2, COX7A1, COX7B, COXFA4, CPT1B, CRADD, CRIP2, CRYAB, CRYM, CS, CSDC2, CSRP3, CTHRC1, CTIF, CTNNA3, CYGB, CYP2J2, CYTH3, DACT3, DAND5, DAPK2, DBNDD2, DCUN1D2, DDO, DES, DGKG, DHRS7C, DIRAS1, DKK3, DMD, DMPK, DNAJB4, DNAJB5, DOK7, DPY19L2, DRC8, DTNA, DUSP26, DUSP3, ECSIT, EEF1A2, EGLN3, EIF1AY, ENG, EPM2A, ESAM, ETFDH, ETFRF1, EXOC6B, F8, FABP3, FAM110B, FAM110D, FAM180A, FAM216B, FBLN2, FBLN5, FBXO40, FGF12, FGF18, FHL1, FHL2, FHOD3, FILIP1, FITM1, FITM2, FLNC, FMO2, FN1, FSD2, FSTL1, FUNDC2, FXYD1, FYCO1, GABARAPL1, GALNT16, GALNT17, GATA4, GFOD1, GGT5, GJA3, GJA4, GOT1, GPD1L, GPR17, GRIP2, GSG1L, GSN, GSTM5, GYS1, HACD1, HADHB, HAND2, HEG1, HEY2, HEYL, HHATL, HIF3A, HMCN2, HPR, HRC, HSPA12B, HSPB2, HSPB3, HSPB6, HSPB7, HSPB8, HTRA3, HYAL1, IGSF5, IGSF9B, IL11RA, INAFM2, INMT, INPP5A, INSYN1, IP6K3, IRX6, ITGA7, ITGB1BP2, ITGBL1, JPH2, KANK1, KANK2, KBTBD12, KBTBD13, KCNA5, KCNIP2, KCNJ12, KCNJ4, KCNJ8, KIAA1614, KIAA1755, KIF1C, KLF15, KLHL31, KLHL34, KLHL38, KRABD3, LAMA2, LAMB2, LARGE1, LCN10, LCN6, LDB2, LDB3, LDHD, LHFPL6, LIMS2, LMO7, LMOD2, LMOD3, LPL, LRMDA, LRRC10, LRRC14B, LRRC2, LRRC32, LRRC39, LSMEM2, LYNX1, MAFK, MAP3K20, MAP4, MAP7D1, MAPK4, MAPKAPK3, MASP1, MAST2, MB, MDH1, MED9, MEOX1, MFN2, MGST3, MLIP, MLYCD, MMRN2, MOCS1, MPC1, MPP3, MPRIP, MRAS, MRPL41, MSRB2, MSRB3, MTIF3, MTUS1, MTUS2, MVB12B, MXRA7, MYBPC3, MYBPHL, MYH6, MYH7, MYH7B, MYL12A, MYL2, MYL3, MYL4, MYL7, MYL9, MYLK3, MYO18A, MYO18B, MYOCD, MYOM1, MYOM2, MYOM3, MYOZ2, MYPN, MYZAP, NALF2, NAV1, NCAM1, NDRG4, NDUFA5, NDUFS7, NEBL, NEK7, NEXN, NGF, NHERF2, NIPSNAP2, NMRK2, NOTCH4, NPAS2, NPPA, NPPB, NRAP, NRP1, NRTN, NTMT2, NTN1, NUDT16, NUDT7, OBSCN, OGDH, OMD, OPLAH, OTOGL, PACSIN3, PALLD, PALMD, PAM, PCDHGA12, PCOLCE2, PDE1C, PDE3A, PDE4DIP, PDE6B, PDHA1, PDK2, PDK4, PDLIM3, PDLIM5, PEBP4, PERM1, PGAP4, PGM5, PGPEP1L, PHKG1, PI16, PINK1, PKD1L2, PKIG, PKP2, PLA2G5, PLCL1, PLCXD3, PLN, PLPP7, PLXDC1, POPDC1, POPDC2, POPDC3, POU6F1, PPARGC1A, PPM1K, PPP1R12B, PPP1R14C, PPP1R1C, PPP1R3A, PPP1R3C, PPP1R3G, PRADC1, PRCD, PRELP, PRKAA2, PRKACA, PRKAG2, PRKN, PROS1, PRRX1, PTGDS, PTGES3L, PTP4A3, PXDNL, PYGB, RAI2, RAMP2, RAMP3, RASL12, RBM20, RBM24, RBPMS, RBPMS2, RCAN2, RD3L, REM1, RETREG1, RGS11, RHBDL3, RHOQ, RILPL1, RNF207, ROM1, RPL3L, RPS6KA2, RRAD, RTL8C, RYR2, S100A1, SAMD4A, SBK2, SBK3, SCARA5, SCHIP1, SCN4B, SCN5A, SCN7A, SDHA, SELENOW, SELP, SGCA, SGCB, SGCD, SGCG, SGSM1, SH3BGR, SH3RF2, SH3RF3, SHE, SHISA4, SHROOM4, SIPA1L2, SLC25A12, SLC25A30, SLC25A34, SLC25A4, SLC27A1, SLC27A6, SLC2A4, SLC41A1, SLC4A3, SLC5A1, SLC6A8, SLC8A1, SLMAP, SLN, SMARCD3, SMCO1, SMIM30, SMPX, SMYD1, SMYD2, SNTA1, SOBP, SORBS1, SORBS2, SOX17, SOX18, SPAAR, SPARCL1, SPEG, SPHKAP, SRL, SRPX, SSC5D, SSTR5, ST3GAL6, STYXL2, SYNDIG1, SYNM, SYNPO, SYNPO2L, TACC2, TBX18, TBX20, TBX5, TCAP, TECRL, TENM2, TGM2, THSD4, TIE1, TINAGL1, TLL2, TMEM132C, TMEM143, TMEM182, TMEM204, TMT1B, TNFRSF11B, TNNC1, TNNI3, TNNI3K, TNNT2, TNS1, TNXB, TOGARAM2, TOM1L2, TPM1, TRDN, TRIM54, TRIM55, TRIM63, TSPAN18, TSPAN9, TTLL1, TTN, TUBA3E, TXLNB, UNC45B, UQCRB, UQCRFS1, USHBP1, USP13, VCL, VEGFB, VIPR2, VIT, VLDLR, VWC2, VWF, WDR31, WIPI1, WNK2, XIRP1, XIRP2, ZBTB16, ZBTB47, ZDHHC11B, ZNF106, ZNF366, ZNF404, ZNF846
Column: mmc4.xlsx-Heart_UP-Ensembl_Gene_ID

Genes (545): A4GALT, ABCA10, ABCA6, ABCA9, ABCC9, ABLIM1, ABLIM3, ABRA, ACO2, ACOT11, ACTA1, ACTC1, ACTN2, ACYP2, ADAM23, ADAMTS7, ADAMTSL3, ADAMTSL5, ADCY4, ADCY5, ADCY6, ADGRD1, ADGRF5, ADHFE1, ADPRHL1, ADRB1, ADSS1, AFAP1L1, AK1, ALPK2, ALPK3, ANKDD1A, ANKRD1, ANKRD2, ANKRD9, ANO5, APOBEC2, APOLD1, AQP7, ARHGAP31, ART3, ASB10, ASB11, ASB15, ASB18, ASB2, ASIP, ATOH8, ATP1A2, ATP2A2, ATPAF1, B3GALT2, BCO2, BMP10, BTNL9, BZW2, C10orf71, C14orf180, C19orf47, C1QTNF1, C6, C7, CACNA1C, CACNB2, CALHM5, CAMK2B, CAMK2D, CAP2, CASQ2, CCDC8, CCDC80, CCDC9B, CCM2L, CCN5, CD300LG, CDH13, CDH19, CDH2, CDIN1, CDK18, CFL2, CHADL, CHRM2, CHRNE, CHST3, CKM, CKMT2, CLEC3B, CLIC4, CLIC5, CMKLR1, CMTM5, CMYA5, COLQ, COQ10A, COQ8A, CORIN, CORO6, COX4I2, COX5B, COX6A2, COX7A1, COX7B, COXFA4, CPT1B, CRADD, CRIP2, CRYAB, CRYM, CS, CSDC2, CSRP3, CTHRC1, CTIF, CTNNA3, CYGB, CYP2J2, CYTH3, DACT3, DAND5, DAPK2, DBNDD2, DCUN1D2, DDO, DES, DGKG, DHRS7C, DIRAS1, DKK3, DMD, DMPK, DNAJB4, DNAJB5, DOK7, DPY19L2, DRC8, DTNA, DUSP26, DUSP3, ECSIT, EEF1A2, EGLN3, EIF1AY, ENG, EPM2A, ESAM, ETFDH, ETFRF1, EXOC6B, F8, FABP3, FAM110B, FAM110D, FAM180A, FAM216B, FBLN2, FBLN5, FBXO40, FGF12, FGF18, FHL1, FHL2, FHOD3, FILIP1, FITM1, FITM2, FLNC, FMO2, FN1, FSD2, FSTL1, FUNDC2, FXYD1, FYCO1, GABARAPL1, GALNT16, GALNT17, GATA4, GFOD1, GGT5, GJA3, GJA4, GJA5, GOT1, GPD1L, GPIHBP1, GPR17, GSG1L, GSN, GSTM5, GYS1, HACD1, HADHB, HAND2, HEG1, HEY2, HEYL, HHATL, HIF3A, HMCN2, HPR, HRC, HSPA12B, HSPB2, HSPB3, HSPB6, HSPB7, HSPB8, HTRA3, HYAL1, IGSF5, IGSF9B, IL11RA, INMT, INPP5A, INSYN1, IP6K3, IRX6, ITGA7, ITGB1BP2, ITGBL1, JPH2, KANK1, KANK2, KBTBD12, KBTBD13, KCNA5, KCNIP2, KCNJ12, KCNJ4, KCNJ8, KIAA1614, KIAA1755, KIF1C, KLF15, KLHL31, KLHL34, KLHL38, KRABD3, LAMA2, LAMB2, LARGE1, LCN10, LCN6, LDB2, LDB3, LDHD, LHFPL6, LIMS2, LMO7, LMOD2, LMOD3, LPL, LRMDA, LRRC10, LRRC14B, LRRC2, LRRC32, LRRC39, LSMEM2, LYNX1, MAFK, MAP3K20, MAP4, MAP7D1, MAPK4, MAPKAPK3, MASP1, MAST2, MB, MDH1, MED9, MEOX1, MFN2, MGST3, MLIP, MLYCD, MMRN2, MOCS1, MPC1, MPP3, MPRIP, MRAS, MRPL41, MSRB2, MSRB3, MTIF3, MTUS1, MTUS2, MVB12B, MXRA7, MYBPC3, MYBPHL, MYH6, MYH7, MYH7B, MYL12A, MYL2, MYL3, MYL4, MYL7, MYL9, MYLK3, MYO18A, MYO18B, MYOCD, MYOM1, MYOM2, MYOM3, MYOZ2, MYPN, MYZAP, NALF2, NAV1, NCAM1, NDRG4, NDUFA5, NDUFS7, NEBL, NEK7, NEXN, NGF, NHERF2, NIPSNAP2, NMRK2, NOTCH4, NPAS2, NPPA, NPPB, NRAP, NRP1, NRTN, NTMT2, NTN1, NUDT16, NUDT7, OBSCN, OGDH, OMD, OPLAH, OTOGL, PACSIN3, PALLD, PALMD, PAM, PCDHGA12, PCOLCE2, PDE1C, PDE3A, PDE4DIP, PDE6B, PDHA1, PDK2, PDK4, PDLIM3, PDLIM5, PEBP4, PERM1, PGAP4, PGM5, PGPEP1L, PHKG1, PI16, PINK1, PKD1L2, PKIG, PKP2, PLA2G5, PLCL1, PLCXD3, PLN, PLPP7, PLXDC1, POPDC1, POPDC2, POPDC3, POU6F1, PPARGC1A, PPM1K, PPP1R12B, PPP1R14C, PPP1R1C, PPP1R3A, PPP1R3C, PPP1R3G, PRADC1, PRCD, PRELP, PRKAA2, PRKACA, PRKAG2, PRKN, PROS1, PRRX1, PTGDS, PTGES3L, PTP4A3, PXDNL, PYGB, RAI2, RAMP2, RAMP3, RASL12, RBM20, RBM24, RBPMS, RBPMS2, RCAN2, RD3L, REM1, RETREG1, RGS11, RHBDL3, RHOQ, RILPL1, RNF207, ROM1, RPL3L, RPS6KA2, RRAD, RTL8C, RYR2, S100A1, SAMD4A, SBK2, SBK3, SCARA5, SCHIP1, SCN4B, SCN5A, SCN7A, SDHA, SELENOW, SELP, SGCA, SGCB, SGCD, SGCG, SGSM1, SH3BGR, SH3RF2, SH3RF3, SHE, SHISA4, SHROOM4, SIPA1L2, SLC25A12, SLC25A30, SLC25A34, SLC25A4, SLC27A1, SLC27A6, SLC2A4, SLC41A1, SLC4A3, SLC5A1, SLC6A8, SLC8A1, SLMAP, SLN, SMARCD3, SMCO1, SMPX, SMYD1, SMYD2, SNTA1, SOBP, SORBS1, SORBS2, SOX17, SOX18, SPAAR, SPARCL1, SPEG, SPHKAP, SRL, SRPX, SSC5D, SSTR5, ST3GAL6, SYNDIG1, SYNM, SYNPO, SYNPO2L, TACC2, TBX18, TBX20, TBX5, TCAP, TECRL, TENM2, TGM2, THSD4, TIE1, TINAGL1, TLL2, TMEM132C, TMEM143, TMEM182, TMEM204, TMT1B, TNFRSF11B, TNNC1, TNNI3, TNNI3K, TNNT2, TNS1, TNXB, TOGARAM2, TOM1L2, TPM1, TRDN, TRIM54, TRIM55, TRIM63, TSPAN18, TSPAN9, TTLL1, TTN, TUBA3E, TXLNB, UNC45B, UQCRB, UQCRFS1, USHBP1, USP13, VCL, VEGFB, VIPR2, VIT, VLDLR, VWC2, VWF, WDR31, WIPI1, WNK2, XIRP1, XIRP2, ZBTB16, ZBTB47, ZDHHC11B, ZNF106, ZNF366, ZNF404, ZNF846
Column: mmc4.xlsx-Heart_UP-Gene_Symbol

Genes (554): ABI3, ABRACL, ACADM, ACAT2, ACTB, ACTG1, ACTR2, ADA, ADH5, ADPRH, AGPAT5, AIMP1, AIP, AK2, AK4, AK6, ANAPC15, ANKRD37, ANP32B, ANXA6, APEX1, APIP, APOBEC3C, APOBEC3G, APOL1, ARF6, ARHGDIB, ARID5A, ARPC1B, ARPC2, ARPC3, ARPC4, ARPC5, ATF4, ATP23, ATP5F1A, ATP5F1C, ATP5MC2, ATP5MC3, ATP5MG, ATP5PB, ATP5PO, B2M, B4GALT6, BABAM1, BAK1, BANF1, BATF, BAX, BCAS4, BCL2, BNIP3, BRMS1, BST2, BTF3, BTG1, BTK, BUD31, BZW1, C11orf58, C1D, C1QBP, CAP1, CAPZB, CBX3, CCDC69, CCNB1IP1, CCND2, CCNG1, CCR7, CCT4, CCT6A, CCT8, CD300A, CD40, CD52, CD53, CD58, CD74, CD79B, CD82, CD83, CDC26, CDC42, CHCHD2, CHCHD3, CHI3L2, CHMP5, CIAO2A, CIAO2B, CKS2, CLIC1, CLNS1A, CLPP, CMPK1, CORO1A, COX17, COX7A2L, CSK, CTNNBL1, CTSC, CTSH, CUTC, DAP3, DARS1, DBI, DCPS, DCTD, DDB2, DDT, DDX39A, DGUOK, DHFR, DNAJB11, DNAJC8, DOK1, DPH5, DRAM2, DUSP2, DUSP5, DYNLL1, EAF2, EBI3, EDEM1, EEF1A1, EEF1B2, EHD4, EIF2S2, EIF3C, EIF3D, EIF3E, EIF3F, EIF3G, EIF3H, EIF3I, EIF3K, EIF3L, EIF3M, EIF4B, EIF4H, EIF5A, ELOC, ENO1, ENTPD1, EOLA1, ERH, ETF1, EXOSC1, FASTKD1, FAU, FBXO6, FCMR, FDPS, FERMT3, FNBP1, FRG1, FUNDC2, GAPDH, GBE1, GDI2, GEMIN8, GLRX3, GM2A, GNA15, GNG5, GPI, GPN3, GPR183, GRB2, GSDME, GSTP1, GTF2E2, GTF3A, GTF3C6, HAUS1, HAUS2, HAUS4, HDAC3, HIKESHI, HILPDA, HLA-A, HLA-B, HLA-DMA, HLA-DOA, HLA-DPA1, HLA-DPB1, HLA-DQA1, HLA-DQA2, HLA-DQB1, HLA-DRA, HLA-DRB1, HLA-DRB5, HMGA1, HMGB1, HMGB2, HMGN2, HMGN3, HMGN4, HNRNPA1L2, HNRNPA1L3, HNRNPAB, HNRNPC, HNRNPD, HNRNPK, HNRNPM, HSD17B7, HSPA5, HSPD1, HSPE1, HVCN1, IFI35, IGBP1, IL2RG, IL32, ILRUN, IMMT, IMPDH2, INSIG2, IQCB1, IRF5, IRF7, IRF8, ITPA, JTB, KARS1, KHDRBS1, KTI12, LAMTOR5, LAP3, LAPTM5, LAT2, LBHD1, LCP1, LDHA, LDHB, LGALS9, LLPH, LPXN, LRPPRC, LSM1, LSM12, LSM2, LSM6, LSM7, LSM8, LY86, LYPLA1, LYPLA2, LYRM4, LYSMD2, MAP4K2, MAPKAP1, MBD2, MCTS1, MCUB, MDFIC, ME2, MIF, MKNK2, MMADHC, MOB3A, MPG, MRPL10, MRPL16, MRPL17, MRPL3, MRPL4, MRPL47, MRPL9, MRPS18A, MRPS18C, MRPS33, MRPS6, MSC, MSL3, MTHFD1, MX1, NACA, NAP1L1, NBEAL1, NCBP2, NDUFA9, NDUFB3, NDUFB8, NEK6, NFKB1, NFKB2, NFKBIE, NHP2, NIT2, NME2, NOA1, NOB1, NOL7, NOP10, NOP16, NPM1, NSA2, NSMCE3, NT5C3A, NT5DC1, NUBP1, NUDT1, NUS1, NXT1, OAS2, OLA1, OST4, OSTC, OXA1L, P2RX5, PA2G4, PABPC1, PABPC4, PAICS, PARVB, PCBP1, PCBP2, PCNP, PDAP1, PDE6D, PDLIM1, PEX2, PFDN1, PFN1, PGAM1, PGK1, PHB1, PHB2, PI4K2B, PIM2, PLA1A, PLCG2, PLGRKT, PNRC2, POLR2G, PPA1, PPA2, PPIA, PPIB, PPIH, PPP1CA, PPP1R16B, PRDX1, PRELID1, PRPF31, PRR13, PSIP1, PSMA1, PSMA6, PSMB10, PSMB4, PSMB8, PSMB9, PSMD13, PSMD4, PSME1, PSME2, PSMG2, PTK2B, PTMA, PTPN6, PTPRCAP, QARS1, RAB11A, RAB33A, RAB5IF, RAB9A, RAC2, RACK1, RAN, RAP1A, RASGRP3, RBIS, RBM3, RBX1, RELB, RFTN1, RFXANK, RGS1, RGS10, RGS16, RHOA, RILPL2, RINL, RNF181, RNF4, RNF5, RNGTT, RPL10, RPL10A, RPL11, RPL12, RPL13A, RPL14, RPL15, RPL18, RPL18A, RPL19, RPL22, RPL22L1, RPL23, RPL23A, RPL24, RPL26, RPL27, RPL27A, RPL29, RPL3, RPL30, RPL32, RPL34, RPL35, RPL36AL, RPL37, RPL37A, RPL41, RPL5, RPL6, RPL7, RPL7A, RPLP0, RPLP2, RPS10, RPS12, RPS13, RPS14, RPS15, RPS15A, RPS18, RPS19, RPS2, RPS20, RPS25, RPS27, RPS27A, RPS29, RPS3, RPS3A, RPS4X, RPS4Y1, RPS5, RPS6, RPS7, RPS8, RPS9, RPSA, RRAS2, RRP9, RSL24D1, RWDD4, SAP30, SASH3, SDHC, SDHD, SEC11C, SEC61B, SEC61G, SELENOH, SELENOT, SEMA7A, SEPTIN6, SERBP1, SERPINB9, SET, SF3B5, SFT2D1, SHLD1, SINHCAF, SLC25A3, SLC25A5, SLC2A5, SMIM26, SMN1, SNRPA1, SNRPD2, SNRPG, SNX11, SNX25, SNX5, SNX8, SPCS1, SRP14, SRP9, SRSF9, SS18L2, ST13, SUB1, SUMO1, SUMO2, SWAP70, SYNGR2, SZRD1, TBCA, TCEA1, TCP1, TFEB, TGIF2, THOC3, TIFA, TIMM9, TMA7, TMEM126A, TMEM230, TMEM243, TMSB10, TMSB4X, TNFAIP3, TNFAIP8, TNIP1, TOMM22, TOMM5, TOMM7, TPI1, TPM3, TPT1, TRAF1, TRIAP1, TRPV2, TSPAN33, TUBA1B, TUBB, TVP23B, TXN, TYMS, UBA2, UBA52, UBALD2, UBE2E1, UBE2I, UBE2J1, UBE2L6, UBE2N, UBE2S, UBL5, UBXN1, UFC1, UQCRFS1, UQCRHL, USP10, USP18, VDAC1, VDAC3, VOPP1, WBP11, XRCC6, YBX1, YWHAQ, YWHAZ, ZNF22, ZNF318, ZNF395, ZNF581, ZPR1
Column: mmc4.xlsx-Heart_DOWN-Ensembl_Gene_ID

Genes (555): ABI3, ABRACL, ACADM, ACAT2, ACTB, ACTR2, ADA, ADH5, ADPRH, AGPAT5, AIMP1, AIP, AK2, AK4, ANAPC15, ANKRD37, ANP32B, ANXA6, APEX1, APIP, APOBEC3C, APOBEC3G, APOL1, ARF6, ARHGDIB, ARID5A, ARPC1B, ARPC2, ARPC3, ARPC4, ARPC5, ATF4, ATP23, ATP5F1A, ATP5F1C, ATP5MC2, ATP5MC3, ATP5MG, ATP5PB, ATP5PO, B2M, B4GALT6, BABAM1, BAK1, BANF1, BATF, BAX, BCAS4, BCL2, BNIP3, BRMS1, BST2, BTF3, BTG1, BTK, BUD31, BZW1, C11orf58, C1D, C1QBP, CAP1, CAPZB, CBX3, CCDC69, CCL3, CCL4, CCNB1IP1, CCND2, CCNG1, CCR7, CCT4, CCT6A, CCT8, CD300A, CD40, CD52, CD53, CD58, CD74, CD79B, CD82, CD83, CDC26, CDC42, CHCHD2, CHCHD3, CHI3L2, CHMP5, CIAO2A, CIAO2B, CKS2, CLIC1, CLNS1A, CLPP, CMPK1, CORO1A, COX17, COX7A2L, CSK, CTNNBL1, CTSC, CTSH, CUTC, DAP3, DARS1, DBI, DCPS, DCTD, DDB2, DDT, DDX39A, DGUOK, DHFR, DNAJB11, DNAJC8, DOK1, DPH5, DRAM2, DUSP2, DUSP5, DYNLL1, EAF2, EBI3, EDEM1, EEF1A1, EEF1B2, EHD4, EIF2S2, EIF3C, EIF3D, EIF3E, EIF3F, EIF3G, EIF3H, EIF3I, EIF3K, EIF3L, EIF3M, EIF4B, EIF4H, EIF5A, ELOC, ENO1, ENTPD1, EOLA1, ERH, ETF1, EXOSC1, FASTKD1, FAU, FBXO6, FCMR, FDPS, FERMT3, FNBP1, FRG1, FUNDC2, GAPDH, GBE1, GDI2, GEMIN8, GLRX3, GM2A, GNA15, GNG5, GPI, GPN3, GPR183, GRB2, GSDME, GSTP1, GTF2E2, GTF3A, GTF3C6, HAUS1, HAUS2, HAUS4, HDAC3, HIKESHI, HILPDA, HLA-A, HLA-B, HLA-DMA, HLA-DOA, HLA-DPA1, HLA-DPB1, HLA-DQA1, HLA-DQA2, HLA-DQB1, HLA-DRA, HLA-DRB1, HLA-DRB5, HMGA1, HMGB1, HMGB2, HMGN2, HMGN3, HMGN4, HNRNPA1L2, HNRNPAB, HNRNPC, HNRNPD, HNRNPK, HNRNPM, HSD17B7, HSPA5, HSPD1, HSPE1, HVCN1, IFI35, IGBP1, IL2RG, IL32, ILRUN, IMMT, IMPDH2, INSIG2, IQCB1, IRF5, IRF7, IRF8, ITPA, JTB, KARS1, KHDRBS1, KTI12, LAMTOR5, LAP3, LAPTM5, LAT2, LCP1, LDHA, LDHB, LGALS9, LLPH, LPXN, LRPPRC, LSM1, LSM12, LSM2, LSM6, LSM7, LY86, LYPLA1, LYPLA2, LYRM4, LYSMD2, MAP4K2, MAPKAP1, MBD2, MCTS1, MCUB, MDFIC, ME2, MIF, MKNK2, MMADHC, MOB3A, MPG, MRPL10, MRPL16, MRPL17, MRPL3, MRPL4, MRPL45, MRPL47, MRPL9, MRPS18A, MRPS18C, MRPS33, MRPS6, MSC, MSL3, MTHFD1, MX1, NAA38, NACA, NAP1L1, NBEAL1, NCBP2, NDUFA9, NDUFB3, NDUFB8, NEK6, NFKB1, NFKB2, NFKBIE, NHP2, NIT2, NME2, NOA1, NOB1, NOL7, NOP10, NOP16, NPM1, NSA2, NSMCE3, NT5C3A, NT5DC1, NUBP1, NUDT1, NUS1, NXT1, OAS2, OLA1, OST4, OSTC, OXA1L, P2RX5, PA2G4, PABPC1, PABPC4, PAICS, PARVB, PCBP1, PCBP2, PCNP, PDAP1, PDE6D, PDLIM1, PEX2, PFDN1, PFN1, PGAM1, PGK1, PHB1, PHB2, PI4K2B, PIM2, PLA1A, PLCG2, PLGRKT, PNRC2, POLR2G, POM121C, PPA1, PPA2, PPIA, PPIB, PPIH, PPP1CA, PPP1R16B, PRDX1, PRELID1, PRPF31, PRR13, PSIP1, PSMA1, PSMA6, PSMB10, PSMB3, PSMB4, PSMB8, PSMB9, PSMD13, PSMD4, PSME1, PSME2, PSMG2, PTK2B, PTMA, PTPN6, PTPRCAP, RAB11A, RAB33A, RAB5IF, RAB9A, RAC2, RACK1, RAN, RAP1A, RASGRP3, RBIS, RBM3, RBM8A, RBX1, RCC1L, RELB, RFTN1, RFXANK, RGS1, RGS10, RGS16, RHOA, RILPL2, RINL, RNF181, RNF4, RNF5, RNGTT, RPL10, RPL10A, RPL11, RPL12, RPL13A, RPL14, RPL15, RPL18, RPL18A, RPL19, RPL22, RPL22L1, RPL23, RPL23A, RPL24, RPL26, RPL27, RPL27A, RPL29, RPL3, RPL30, RPL32, RPL34, RPL35, RPL36AL, RPL37, RPL37A, RPL41, RPL6, RPL7, RPL7A, RPLP0, RPLP2, RPS10, RPS12, RPS13, RPS14, RPS15, RPS15A, RPS18, RPS19, RPS2, RPS20, RPS25, RPS27, RPS27A, RPS29, RPS3, RPS3A, RPS4X, RPS4Y1, RPS5, RPS6, RPS7, RPS8, RPS9, RPSA, RRAS2, RRP9, RSL24D1, RWDD4, SAP30, SASH3, SDHC, SDHD, SEC11C, SEC61B, SEC61G, SELENOH, SELENOT, SEMA7A, SERBP1, SERPINB9, SET, SF3B5, SFT2D1, SHLD1, SINHCAF, SLC25A3, SLC25A5, SLC2A5, SMIM26, SMN1, SNRPA1, SNRPD2, SNRPG, SNX11, SNX25, SNX5, SNX8, SPCS1, SRP14, SRP9, SRSF9, SS18L2, ST13, SUB1, SUMO1, SUMO3, SWAP70, SYNE3, SYNGR2, SZRD1, TAF9, TBCA, TCEA1, TCP1, TFEB, TGIF2, THOC3, TIFA, TIMM9, TMA7, TMEM126A, TMEM230, TMEM243, TMSB10, TMSB4X, TNFAIP3, TNFAIP8, TNIP1, TOMM22, TOMM5, TOMM7, TPI1, TPM3, TPT1, TRAF1, TRIAP1, TRPV2, TSPAN33, TUBA1B, TUBB, TVP23B, TXN, TYMS, UBA2, UBA52, UBALD2, UBE2E1, UBE2I, UBE2J1, UBE2L6, UBE2N, UBE2S, UBL5, UBXN1, UFC1, UQCRFS1, USP10, USP18, VDAC1, VDAC3, VOPP1, WBP11, XRCC6, YBX1, YWHAQ, YWHAZ, ZNF22, ZNF318, ZNF395, ZNF581, ZPR1
Column: mmc4.xlsx-Heart_DOWN-Gene_Symbol

Genes (527): A2M, ABCA10, ABCA6, ABCA9, ABLIM3, ACACB, ACADL, ACBD4, ACCS, ACKR1, ACTA2, ACVRL1, ACYP2, ADAM33, ADAMTS1, ADAMTS10, ADAMTS15, ADAMTS4, ADAMTS5, ADCY4, ADCY5, ADCY6, ADGRA2, ADGRD1, ADGRF5, ADGRL4, ADH1B, ADHFE1, ADIPOQ, AEBP1, AGER, AGTR1, ALPK2, AMT, ANGPT1, ANGPTL1, ANGPTL2, ANKRD29, AOC3, APLNR, APOL4, AQP1, AQP7, ARHGAP24, ARHGEF10, ARHGEF15, ARHGEF17, ARHGEF25, ARMCX4, ASAP3, ASB10, ASB11, ASIC3, ATOH8, BCL6B, BGN, BICC1, BMP5, BMPER, BNC2, BPHL, BRF1, BTNL9, C11orf96, C16orf86, C19orf18, C1QTNF1, C1QTNF9, C1R, C1orf198, C1orf21, C1orf54, CALCRL, CALD1, CALHM2, CASKIN2, CASTOR1, CCDC149, CCDC80, CCN5, CD300LG, CD34, CDH5, CDK18, CDK20, CDO1, CEACAM19, CHRDL1, CIDEC, CILP, CLEC1A, CLEC3B, CLIC5, CNTFR, COL14A1, COL15A1, COL16A1, COL21A1, COL23A1, COL5A3, COLQ, COPZ2, COX7A1, CPM, CPXM2, CRISPLD2, CROCC, CSGALNACT1, CSPG4, CTF1, CTIF, CTSF, CXCL12, CYGB, CYP2J2, CYP4B1, CYP4X1, DAAM2, DCN, DDR2, DENND2A, DENND2B, DEPP1, DIP2C, DIPK2B, DIXDC1, DLC1, DLL4, DMPK, DOCK6, DORIP1, DPT, DRC8, DSTN, ECM2, EDNRA, EFCC1, EFEMP2, EGFL8, EGFLAM, ELMOD3, ELN, EMCN, EMILIN1, EML1, ENDOV, EPAS1, EPS8, ERG, ESAM, ETFBKMT, EVA1C, EVC, EXD3, F8, FABP4, FAM110D, FAM228B, FAM47E, FAP, FARP1, FAT4, FBF1, FBLN2, FBLN5, FBN1, FBXW4, FGD5, FIBIN, FILIP1, FLT1, FLT4, FMO2, FMOD, FOLR2, FRMD4A, FRMD6, FRS3, FXYD1, FYB2, FZD4, GABRE, GALNT15, GAS1, GASK1B, GGT5, GJA4, GLT8D2, GNG11, GPR146, GPR4, GRK5, GSN, GSTM2, GTF2IRD2, GTF2IRD2B, GUCY1A1, HECTD2, HEYL, HIGD1B, HMCN2, HNMT, HOXB2, HOXD9, HRCT1, HSPA12B, HSPB6, HTRA3, IFFO1, IFT27, IGF1, IGFBP7, IL11RA, IL1R1, IL33, IL34, ILK, INMT, INPP5A, IRAG1, IRX6, ISM1, ITGA1, ITGA10, ITGA11, ITGA7, ITGA8, ITGA9, ITGBL1, ITIH5, JAM2, JCAD, KANK1, KANK2, KANK3, KCNAB1, KCNIP2, KIAA0408, KIF13A, KLF15, KLHDC1, KLHL29, KLHL33, KRABD3, L3MBTL1, LAMA4, LBX1, LCN10, LCN6, LDB2, LGI4, LHFPL6, LILRB5, LIMS2, LIN37, LIPE, LMF1, LMOD1, LPP, LRRC32, LRRN4CL, LTBP4, LUM, LYRM9, MAMDC2, MAN1C1, MAP1LC3C, MATN2, MCAM, MCF2L, ME3, MECOM, MEDAG, MEIS1, MEOX1, MEOX2, MERTK, MESP1, MFAP4, MGP, MMP19, MMRN2, MOCS1, MPDZ, MPZ, MRGPRF, MSRB3, MTARC1, MTERF2, MTFR1L, MTMR11, MUC20, MYCT1, MYH11, MYL9, MYLK, NAV1, NAV2, NEXN, NFATC4, NFIB, NIPSNAP3B, NOSTRIN, NOTCH4, NPHP3, NPR1, NPR2, NR2F2, NRBP2, NRIP2, NRP1, OMD, OPHN1, OPN4, P2RX6, PALM, PALMD, PAPLN, PARD3B, PARVA, PCDH12, PCDH18, PCDHGA12, PCDHGB7, PCOLCE2, PCSK7, PDE5A, PDE7B, PDGFD, PDGFRA, PDGFRB, PDLIM5, PDZD2, PDZRN3, PEAR1, PFKFB1, PGM5, PHKG1, PHLDB1, PHYHD1, PI16, PID1, PKD2, PKDCC, PLA2G4B, PLA2G6, PLEKHA4, PLEKHH2, PLIN1, PLPP1, PLPP7, PLSCR4, PLXDC1, PNPLA7, PODN, POU6F1, PPFIBP1, PPP1R12B, PPP1R14A, PPP1R3C, PRDM11, PRELP, PREX2, PRKG1, PRKN, PRPF40B, PRR16, PRRT4, PRRX1, PRUNE2, PRX, PTGFR, PTGIR, PTGIS, PTPN21, PTPRG, PTPRM, PYROXD2, RABL2A, RAI2, RAMP2, RAMP3, RAPGEF3, RARB, RASA4, RASL12, RBM20, RBMS2, RBMS3, RBPMS, RECK, REM1, RERG, RGS11, RGS3, RGS5, RHOJ, RHOQ, RILPL1, RNF146, RNLS, ROBO4, S1PR3, SASH1, SBK3, SCARA5, SCN7A, SCUBE2, SEC16B, SELENOW, SEMA3G, SETBP1, SFRP4, SGCA, SGCD, SH3PXD2A, SHANK3, SHE, SHROOM4, SIRT3, SLC22A3, SLC25A34, SLC27A1, SLC49A3, SLC9A5, SLC9A9, SLCO2A1, SLIT3, SLMAP, SMOC2, SMTN, SNED1, SNX15, SNX21, SNX33, SOD3, SORBS1, SPAAR, SPEG, SPRY1, SPX, SSPN, ST6GALNAC6, STARD13, STARD8, STK36, STON1, SULF1, SUSD5, SVEP1, SVIL, SYNC, SYNM, SYNPO, SYNPO2, TACR2, TAGLN, TANC1, TEK, TGFB1I1, TGFB3, THBS2, THNSL2, THSD1, TIE1, TIMP4, TK2, TM4SF18, TMEM100, TMEM200B, TMEM204, TMEM220, TMEM255B, TMEM47, TMEM74B, TNFSF12, TNNI3K, TNS1, TNS2, TNXB, TPM2, TRARG1, TRPV1, TSHZ1, TSHZ3, TTC28, TTLL3, UACA, USHBP1, USP40, USP53, VEGFB, VEGFD, VGLL3, VIPR2, VIT, VSTM4, VWF, WBP1, WNT11, WTIP, XG, ZBTB16, ZBTB46, ZBTB47, ZCCHC24, ZDHHC1, ZFHX3, ZFP2, ZFP3, ZFP41, ZMAT1, ZNF112, ZNF133, ZNF366, ZNF404, ZNF423, ZNF471, ZNF517, ZNF528, ZNF606, ZNF662, ZNF704, ZNF827, ZNF83, ZNF846, ZNF862
Column: mmc4.xlsx-Muscle_UP-Ensembl_Gene_ID

Genes (532): A2M, ABCA10, ABCA6, ABCA9, ABLIM3, ACACB, ACADL, ACBD4, ACCS, ACKR1, ACTA2, ACVRL1, ACYP2, ADAM33, ADAMTS1, ADAMTS10, ADAMTS15, ADAMTS4, ADAMTS5, ADCY4, ADCY5, ADCY6, ADGRA2, ADGRD1, ADGRF5, ADGRL4, ADH1B, ADHFE1, ADIPOQ, AEBP1, AGER, AGTR1, ALPK2, AMT, ANGPT1, ANGPTL1, ANGPTL2, ANKRD29, AOC3, APLNR, APOL4, AQP1, AQP7, ARHGAP24, ARHGEF10, ARHGEF15, ARHGEF17, ARHGEF25, ARMCX4, ASAP3, ASB10, ASB11, ASIC3, ATOH8, BCL6B, BGN, BICC1, BMP5, BMPER, BNC2, BPHL, BRF1, BTNL9, C11orf96, C16orf86, C19orf18, C1QTNF1, C1QTNF9, C1R, C1orf198, C1orf21, C1orf54, CALCRL, CALD1, CALHM2, CASKIN2, CASTOR1, CCDC149, CCDC80, CCN5, CD300LG, CD34, CDH5, CDK18, CDK20, CDO1, CEACAM19, CHRDL1, CIDEC, CILP, CLEC1A, CLEC3B, CLIC5, CNTFR, COL14A1, COL15A1, COL16A1, COL21A1, COL23A1, COL5A3, COLQ, COPZ2, COX7A1, CPM, CPXM2, CRISPLD2, CROCC, CSGALNACT1, CSPG4, CTF1, CTIF, CTSF, CXCL12, CYGB, CYP2J2, CYP4B1, CYP4X1, DAAM2, DCN, DDR2, DENND2A, DENND2B, DEPP1, DIP2C, DIPK2B, DIXDC1, DLC1, DLL4, DMPK, DOCK6, DORIP1, DPT, DRC8, DSTN, ECM2, EDNRA, EFCC1, EFEMP2, EGFL8, EGFLAM, ELMOD3, ELN, EMCN, EMILIN1, EML1, ENDOV, EPAS1, EPS8, ERG, ESAM, ETFBKMT, EVA1C, EVC, EXD3, F8, FABP4, FAM110D, FAM228B, FAM47E, FAP, FARP1, FAT4, FBF1, FBLN2, FBLN5, FBN1, FBXW4, FGD5, FIBIN, FILIP1, FLT1, FLT4, FMO2, FMOD, FOLR2, FRMD4A, FRMD6, FRS3, FXYD1, FYB2, FZD4, GABRE, GALNT15, GAS1, GAS2L2, GASK1B, GGT5, GJA4, GJA5, GLT8D2, GNG11, GPIHBP1, GPR146, GPR4, GRK5, GSN, GSTM2, GTF2IRD2, GTF2IRD2B, GUCY1A1, HECTD2, HEYL, HIGD1B, HMCN2, HNMT, HOXB2, HOXD9, HRCT1, HSPA12B, HSPB6, HTRA3, IFFO1, IFT27, IGF1, IGFBP7, IL11RA, IL1R1, IL33, IL34, ILK, INMT, INPP5A, IRAG1, IRX6, ISM1, ITGA1, ITGA10, ITGA11, ITGA7, ITGA8, ITGA9, ITGBL1, ITIH5, JAM2, JCAD, JMJD7-PLA2G4B, KANK1, KANK2, KANK3, KCNAB1, KCNIP2, KIAA0408, KIF13A, KLF15, KLHDC1, KLHL29, KLHL33, KRABD3, L3MBTL1, LAMA4, LBX1, LCN10, LCN6, LDB2, LGI4, LHFPL6, LILRB5, LIMS2, LIN37, LIPE, LMF1, LMOD1, LPP, LRRC32, LRRN4CL, LTBP4, LUM, LYRM9, MAMDC2, MAN1C1, MAP1LC3C, MATN2, MCAM, MCF2L, ME3, MECOM, MEDAG, MEIS1, MEOX1, MEOX2, MERTK, MESP1, MFAP4, MGP, MMP19, MMP28, MMRN2, MOCS1, MPDZ, MPZ, MRGPRF, MSRB3, MTERF2, MTFR1L, MTMR11, MUC20, MYCT1, MYH11, MYL9, MYLK, NAV1, NAV2, NEXN, NFATC4, NFIB, NIPSNAP3B, NOSTRIN, NOTCH4, NPHP3, NPR1, NPR2, NR2F2, NRBP2, NRIP2, NRP1, OMD, OPHN1, OPN4, P2RX6, PALM, PALMD, PAPLN, PARD3B, PARVA, PCDH12, PCDH18, PCDHGA12, PCDHGB7, PCOLCE2, PCSK7, PDE5A, PDE7B, PDGFD, PDGFRA, PDGFRB, PDLIM5, PDZD2, PDZRN3, PEAR1, PFKFB1, PGM5, PHKG1, PHLDB1, PHYHD1, PI16, PID1, PKD2, PKDCC, PLA2G6, PLEKHA4, PLEKHH2, PLIN1, PLPP1, PLPP7, PLSCR4, PLXDC1, PNPLA7, PODN, POU6F1, PPFIBP1, PPP1R12B, PPP1R14A, PPP1R3C, PRDM11, PRELP, PREX2, PRICKLE4, PRKG1, PRKN, PRPF40B, PRR16, PRRT4, PRRX1, PRUNE2, PRX, PTGFR, PTGIR, PTGIS, PTPN21, PTPRG, PTPRM, PYROXD2, RABL2A, RAI2, RAMP2, RAMP3, RAPGEF3, RARB, RASA4, RASL12, RBM20, RBMS2, RBMS3, RBPMS, RECK, REM1, RERG, RGS11, RGS3, RGS5, RHOJ, RHOQ, RILPL1, RNF146, RNLS, ROBO4, S1PR3, SASH1, SBK3, SCARA5, SCN7A, SCUBE2, SEC16B, SELENOW, SEMA3G, SETBP1, SFRP4, SGCA, SGCD, SH3PXD2A, SHANK3, SHE, SHROOM4, SIRT3, SLC22A3, SLC25A34, SLC27A1, SLC49A3, SLC9A5, SLC9A9, SLCO2A1, SLIT3, SLMAP, SMOC2, SMTN, SNED1, SNX15, SNX21, SNX33, SOD3, SORBS1, SPAAR, SPEG, SPRY1, SPX, SSPN, ST6GALNAC6, STARD13, STARD8, STK36, STON1, SULF1, SUSD5, SVEP1, SVIL, SYNC, SYNM, SYNPO, SYNPO2, TACR2, TAGLN, TANC1, TEK, TGFB1I1, TGFB3, THBS2, THNSL2, THSD1, TIE1, TIMP4, TK2, TM4SF18, TMEM100, TMEM200B, TMEM204, TMEM220, TMEM255B, TMEM47, TMEM74B, TNFSF12, TNNI3K, TNS1, TNS2, TNXB, TPM2, TRARG1, TRPV1, TSHZ1, TSHZ3, TTC28, TTLL3, UACA, USHBP1, USP40, USP53, VEGFB, VEGFD, VGLL3, VIPR2, VIT, VSTM4, VWF, WASHC1, WBP1, WNT11, WTIP, XG, ZBTB16, ZBTB46, ZBTB47, ZCCHC24, ZDHHC1, ZFHX3, ZFP2, ZFP3, ZFP41, ZMAT1, ZNF112, ZNF133, ZNF366, ZNF404, ZNF423, ZNF471, ZNF517, ZNF528, ZNF606, ZNF662, ZNF704, ZNF827, ZNF83, ZNF846, ZNF862
Column: mmc4.xlsx-Muscle_UP-Gene_Symbol

Genes (513): ABCA3, ABI3, ABRACL, ACTB, ACTG1, ADA, ADCY3, ADGRF5, ADPRH, AGER, AGPAT5, AK2, ALG2, ANAPC1, ANAPC15, ANKRD29, ANKRD37, ANXA1, ANXA6, APIP, APOBEC3C, APOL1, ARHGDIB, ARHGEF19, ARID3B, ARMC10, ARPC1B, ARPC2, ARPC4, ARPC5, ATP23, B2M, B4GALT6, BAK1, BANF1, BAX, BCKDK, BCL2, BMF, BST2, BTF3, BTG3, BZW1, C12orf75, C1D, CACNA2D2, CAP1, CAPZB, CBX3, CCDC51, CCND2, CCNG1, CD40, CD53, CD58, CD74, CD79B, CD82, CD9, CDC42, CENPH, CFL1, CHCHD2, CHCHD3, CINP, CLIC1, CMPK1, COQ5, CORO1A, CRABP2, CST6, CTSC, CTSH, CYP4B1, DARS1, DBI, DCPS, DCTD, DDB2, DDIT4, DDOST, DDT, DHFR, DPP3, DRAM2, DSP, DUSP10, DUSP2, DUSP22, DUSP4, DUSP5, EAF2, EBPL, ECM1, EDEM1, EEF1A1, EEF1B2, EEF2KMT, EHD4, EIF1, EIF3C, EIF3E, EIF3F, EIF3H, EIF3I, EIF3L, EIF4B, EIF4H, EIF5AL1, EMP2, ENTPD1, EPHA2, ERO1A, EVA1C, EXOSC1, F11R, F2RL3, FAM174B, FAS, FAU, FBXO4, FBXO6, FCN3, FDFT1, FDPS, FERMT3, FNBP1, FOCAD, FSCN1, GAPDH, GBE1, GDI2, GEMIN4, GEMIN8, GLCCI1, GM2A, GMDS, GNG5, GPR183, GSDME, GSTP1, GTF2E2, GTF3A, GTF3C2, HAUS1, HAUS4, HDAC1, HERPUD1, HILPDA, HLA-A, HLA-B, HLA-DMA, HLA-DMB, HLA-DPA1, HLA-DPB1, HLA-DQA1, HLA-DQB1, HLA-DRA, HLA-DRB1, HLA-DRB5, HMGA1, HMGB1, HMGN1, HMGN2, HNRNPA0, HNRNPA1, HNRNPA1L2, HNRNPA1L3, HNRNPA3, HNRNPK, HNRNPL, HOPX, HSCB, HSP90B1, HSPA5, HTATIP2, HVCN1, IFFO2, IFI35, IFI44L, IFIH1, IGBP1, IKZF2, IL17RB, IL18, IL1R2, IL2RG, INMT, INSIG2, INTS13, IRF7, JTB, JUP, KCNN3, KLF5, KRT14, KRT5, LAD1, LAMB3, LAP3, LAPTM5, LAT2, LCP1, LDHA, LGALS9, LIPG, LPXN, LSM12, LSM2, LSM7, LSM8, LYPD3, LYPLA1, LYPLA2, LYSET, LYSMD2, MAP4K2, MAPK6, MAPKAP1, MARCKSL1, MARCO, MDFIC, ME2, MFNG, MIF4GD, MIOS, MIX23, MKNK2, MOB1A, MOB3A, MPG, MPZL2, MRPL17, MRPL3, MRPL37, MRPL9, MRPS6, MSC, MSN, MUC20, MX1, MYG1, MYO1E, MYO5C, N4BP3, NAP1L1, NBEAL1, NEK6, NFKB1, NFKB2, NFKBIE, NMD3, NME2, NOA1, NOB1, NOL7, NPC2, NRM, NRROS, NSMCE3, NT5C3A, NT5DC1, NTAQ1, NUP210, NUP88, NUS1, OAS2, OCIAD2, OLA1, OST4, OSTC, PABPC1, PABPC4, PAICS, PARVB, PCBP2, PDIA3, PDLIM1, PEBP4, PERP, PEX11B, PEX2, PFKP, PFN1, PGAM1, PGK1, PHB1, PI4K2B, PIM2, PKP1, PLA1A, PLA2G4F, PLD2, PLGRKT, POLD2, POP5, PPA2, PPIA, PPIH, PPL, PRDX1, PRPS2, PRR13, PRX, PSMA1, PSMA6, PSMB10, PSMB4, PSMB8, PSMB9, PSMD4, PSME1, PSME2, PSMG2, PTK2B, PTMA, PTPMT1, PTPN6, PTPRCAP, PYM1, QARS1, RAB5IF, RAB8A, RAB9A, RACK1, RAET1E, RAP1A, RARG, RASGRP3, RBIS, RBM3, RBX1, RCC2, RELB, RFTN1, RFX5, RGS1, RGS10, RGS16, RHOA, RILPL2, RINL, RIPK2, RPL10, RPL10A, RPL11, RPL12, RPL13A, RPL14, RPL15, RPL18, RPL18A, RPL19, RPL22, RPL22L1, RPL23, RPL23A, RPL24, RPL26, RPL27A, RPL29, RPL3, RPL30, RPL31, RPL32, RPL34, RPL35, RPL36AL, RPL37, RPL37A, RPL41, RPL5, RPL6, RPL7, RPL7A, RPLP0, RPS10, RPS11, RPS12, RPS14, RPS15A, RPS18, RPS19, RPS2, RPS20, RPS25, RPS27, RPS29, RPS3, RPS3A, RPS4X, RPS4Y1, RPS5, RPS6, RPS7, RPS8, RPS9, RPSA, RSL24D1, S100A10, SAP30, SBSN, SEC11C, SEC23B, SEC24C, SEC61B, SELENOT, SEMA3F, SEMA7A, SEPTIN6, SERPINB9, SET, SF3B5, SFN, SFT2D1, SFTPA1, SFTPA2, SFTPB, SGPP2, SH2D3A, SH3BGRL, SHLD1, SHLD2, SIM2, SINHCAF, SLC17A9, SLC25A43, SLC25A5, SLC2A5, SLCO2A1, SLPI, SMN1, SND1, SNX11, SNX25, SNX8, SPATS2, SPCS1, SPRR1B, SQOR, SRA1, SRM, SRP9, SRSF9, SS18L2, SSR2, STAT1, SUMO2, SWAP70, SYNGR2, TCEA1, TES, TFEB, TG, TGFBRAP1, TGIF2, THOC3, TICAM1, TIFA, TKT, TM7SF3, TMA7, TMEM100, TMEM184A, TMEM243, TMSB10, TMSB4X, TNFAIP3, TNIP1, TOMM5, TOMM7, TP63, TPI1, TPM3, TPM4, TPT1, TRAF1, TRAF4, TRAF7, TRIM16, TRIM26, TRIM28, TRIM7, TRPV2, TSPAN33, TTC9, TUBA1B, TUBB, TVP23B, TXNDC11, UBA2, UBA52, UBALD2, UBB, UBC, UBE2E1, UBE2I, UBE2J1, UBE2L6, USP18, VAMP8, VOPP1, WARS1, WDR1, YBX1, YWHAZ, ZBED4, ZDHHC12, ZNF185, ZNF22, ZNF318, ZNF395, ZNF750
Column: mmc4.xlsx-Muscle_DOWN-Ensembl_Gene_ID

Paper: PMC6961210 (part 5 of 10)
